Paper: PMC10985086 (part 2 of 2)
Source: Rummagene, which extracts columns of genes from supplementary tables. Genes are given as human symbols even where the study used another organism, and not in the table's order.

Column: 41467_2024_46663_MOESM6_ESM.xlsx-DE_controls_only-gene
Genes (1390): ABHD14B, ABL1, ACAA1, ACAN, ACE2, ACOX1, ACP5, ACP6, ACTA2, ACTN4, ACVRL1, ACY1, ADA, ADA2, ADAM15, ADAM22, ADAM23, ADAM8, ADAMTS13, ADAMTS15, ADAMTS16, ADAMTS8, ADCYAP1R1, ADGRB3, ADGRE2, ADGRE5, ADGRG1, ADGRG2, ADH4, ADM, AFP, AGER, AGR2, AGR3, AGRN, AGRP, AGXT, AHCY, AHSP, AIF1, AIFM1, AK1, AKR1B1, AKR1C4, AKT1S1, AKT3, ALCAM, ALDH1A1, ALDH3A1, ALPP, AMBN, AMBP, AMFR, AMIGO2, AMN, AMY2A, AMY2B, ANG, ANGPT1, ANGPT2, ANGPTL1, ANGPTL2, ANGPTL3, ANGPTL4, ANGPTL7, ANKRD54, ANPEP, ANXA10, ANXA11, ANXA3, ANXA4, ANXA5, AOC1, AOC3, APBB1IP, APEX1, APLP1, APOH, APOM, APP, AREG, ARG1, ARHGAP1, ARHGAP25, ARHGEF12, ARID4B, ARNT, ARSA, ARSB, ART3, ARTN, ASAH2, ASGR1, ATF2, ATG4A, ATOX1, ATP5IF1, ATP5PO, ATP6V1D, ATP6V1F, ATXN10, AXIN1, AXL, AZU1, B4GALT1, B4GAT1, BACH1, BAG3, BAG6, BAIAP2, BAMBI, BANK1, BAX, BCAM, BCAN, BCL2L11, BCR, BID, BIN2, BIRC2, BLMH, BLVRB, BMP6, BOC, BPIFB1, BRK1, BSG, BST1, BST2, BTC, BTN2A1, BTN3A2, C19orf12, C1QA, C1QTNF1, C2, C2CD2L, C4BPB, CA11, CA12, CA13, CA14, CA3, CA4, CA5A, CA6, CA9, CALB1, CALB2, CALCA, CALCOCO1, CAMKK1, CANT1, CARHSP1, CASP10, CASP2, CASP3, CASP8, CBLIF, CBLN4, CC2D1A, CCDC80, CCL11, CCL13, CCL14, CCL15, CCL16, CCL17, CCL18, CCL19, CCL2, CCL20, CCL21, CCL22, CCL23, CCL24, CCL25, CCL26, CCL27, CCL28, CCL3, CCL4, CCL5, CCL7, CCL8, CCN1, CCN2, CCN3, CCN4, CCN5, CCT5, CD109, CD14, CD160, CD163, CD164, CD177, CD1C, CD200, CD200R1, CD207, CD209, CD22, CD244, CD27, CD274, CD276, CD28, CD2AP, CD300C, CD300E, CD300LF, CD300LG, CD302, CD33, CD34, CD38, CD4, CD40, CD40LG, CD46, CD48, CD5, CD55, CD58, CD59, CD6, CD63, CD69, CD70, CD74, CD79B, CD83, CD84, CD8A, CD93, CD99, CD99L2, CDC27, CDC37, CDCP1, CDH1, CDH15, CDH17, CDH2, CDH3, CDH5, CDH6, CDHR1, CDHR2, CDHR5, CDKN1A, CDKN2D, CDNF, CDON, CDSN, CEACAM1, CEACAM3, CEACAM5, CEACAM8, CEBPB, CELA3A, CEP164, CEP20, CEP43, CEP85, CES1, CES2, CETN2, CFC1, CGREF1, CHAC2, CHEK2, CHGB, CHI3L1, CHL1, CHMP1A, CHRDL1, CHRDL2, CKAP4, CLEC10A, CLEC11A, CLEC14A, CLEC1A, CLEC1B, CLEC4A, CLEC4C, CLEC4D, CLEC4G, CLEC5A, CLEC6A, CLEC7A, CLIP2, CLMP, CLPP, CLPS, CLSPN, CLSTN1, CLSTN2, CLTA, CLUL1, CNDP1, CNPY2, CNPY4, CNST, CNTN1, CNTN2, CNTN3, CNTN4, CNTN5, CNTNAP2, COL18A1, COL1A1, COL4A1, COL6A3, COL9A1, COLEC12, COMP, COMT, COPE, CORO1A, COX5B, CPA1, CPA2, CPB1, CPE, CPM, CPPED1, CPVL, CPXM1, CR2, CRACR2A, CREG1, CRELD2, CRH, CRHBP, CRHR1, CRIM1, CRIP2, CRISP2, CRKL, CRLF1, CRNN, CRTAC1, CRTAM, CRX, CSF1, CSF2RA, CSF3, CST3, CST5, CST6, CST7, CSTB, CTF1, CTRB1, CTRC, CTSB, CTSC, CTSD, CTSF, CTSL, CTSO, CTSS, CTSV, CTSZ, CX3CL1, CXADR, CXCL1, CXCL10, CXCL11, CXCL12, CXCL13, CXCL14, CXCL16, CXCL17, CXCL3, CXCL5, CXCL6, CXCL8, CXCL9, DAB2, DAG1, DAPP1, DARS1, DBI, DBNL, DCBLD2, DCN, DCTN1, DCTN2, DCTN6, DCTPP1, DCXR, DDAH1, DDC, DDR1, DECR1, DFFA, DGKZ, DIABLO, DKK1, DKK3, DKK4, DLK1, DLL1, DNAJA2, DNAJB1, DNAJB8, DNER, DNMBP, DOK2, DPEP1, DPP10, DPP4, DPP6, DPP7, DPT, DPY30, DRAXIN, DRG2, DSC2, DSG2, DSG3, DSG4, DTX3, DUOX2, DUSP3, EBAG9, ECE1, EDA2R, EDAR, EDIL3, EFEMP1, EFNA1, EFNA4, EGF, EGFL7, EGFR, EGLN1, EIF4B, EIF4G1, EIF5A, ELOA, ENAH, ENG, ENO1, ENO2, ENPP2, ENPP5, ENPP7, ENTPD2, ENTPD5, ENTPD6, EPCAM, EPHA1, EPHA10, EPHA2, EPHB4, EPHB6, EPHX2, EPO, EPS8L2, ERBB2, ERBB3, ERBB4, ERBIN, EREG, ERP44, ESAM, ESM1, EZR, F11R, F2R, F3, F7, F9, FABP1, FABP2, FABP4, FABP5, FABP6, FABP9, FADD, FAM3B, FAM3C, FAP, FAS, FASLG, FCAR, FCER2, FCGR2A, FCGR2B, FCGR3B, FCN2, FCRL1, FCRL2, FCRL3, FCRL5, FCRL6, FCRLB, FEN1, FES, FETUB, FGF19, FGF2, FGF21, FGF23, FGF5, FGFBP1, FGFR2, FGR, FHIT, FIS1, FKBP1B, FKBP4, FKBP5, FKBP7, FLI1, FLRT2, FLT1, FLT3, FLT3LG, FLT4, FMNL1, FMR1, FOLR1, FOLR2, FOSB, FOXO1, FOXO3, FRZB, FST, FSTL3, FURIN, FUS, FUT8, FXN, FXYD5, GAL, GALNT10, GALNT2, GALNT3, GALNT7, GAS6, GBP2, GBP4, GCG, GCNT1, GDF15, GDF2, GDNF, GFAP, GFER, GFOD2, GFRA1, GFRA2, GFRA3, GGA1, GGH, GGT1, GGT5, GH1, GHRHR, GHRL, GKN1, GLB1, GLO1, GLRX, GLT8D2, GNE, GNLY, GOLM2, GOPC, GP1BA, GP2, GP6, GPA33, GPC1, GPC5, GPKOW, GPNMB, GPR37, GRAP2, GRK5, GRN, GRPEL1, GSTA1, GSTA3, GSTP1, GUCA2A, GUSB, GYS1, GZMA, GZMB, GZMH, HAGH, HAO1, HARS1, HAVCR1, HAVCR2, HBEGF, HBQ1, HDGF, HEBP1, HEXIM1, HGF, HGS, HK2, HLA-DRA, HLA-E, HMOX1, HMOX2, HNMT, HNRNPK, HPCAL1, HPGDS, HS3ST3B1, HS6ST1, HSD11B1, HSP90B1, HSPA1A, HSPB1, HSPB6, HSPG2, HTRA2, HYAL1, HYOU1, ICA1, ICAM1, ICAM2, ICAM3, ICAM4, ICAM5, ICOSLG, IDI2, IDS, IDUA, IFNG, IFNGR1, IFNGR2, IFNL1, IFNLR1, IGF1R, IGF2R, IGFBP1, IGFBP2, IGFBP3, IGFBP4, IGFBP6, IGFBP7, IGFBPL1, IGSF3, IGSF8, IKBKG, IKZF2, IL10, IL10RA, IL10RB, IL11, IL12B, IL12RB1, IL13RA1, IL15, IL15RA, IL16, IL17A, IL17C, IL17D, IL17F, IL17RA, IL17RB, IL18, IL18BP, IL18R1, IL19, IL1A, IL1B, IL1R1, IL1R2, IL1RAP, IL1RN, IL2, IL20, IL20RA, IL22RA1, IL24, IL2RA, IL2RB, IL32, IL33, IL33R, IL34, IL36R, IL3RA, IL4, IL4R, IL5RA, IL6, IL6R, IL6ST, IL7, IL7R, ILKAP, IMPA1, ING1, INHBC, INPP1, INPPL1, IPCEF1, IQGAP2, IRAG2, IRAK1, IRAK4, ISLR2, ISM1, ITGA11, ITGA5, ITGAM, ITGAV, ITGB1, ITGB1BP1, ITGB1BP2, ITGB2, ITGB5, ITGB6, ITGB7, ITIH3, ITM2A, IVD, JAM2, JCHAIN, JUN, KAZALD1, KCNIP4, KDR, KEL, KIFBP, KIR2DL3, KIR3DL1, KIRREL2, KIT, KITLG, KLB, KLK10, KLK11, KLK12, KLK13, KLK14, KLK4, KLK6, KLK8, KLRB1, KLRD1, KRT14, KRT18, KRT19, KRT5, KYAT1, KYNU, L1CAM, LACTB2, LAG3, LAIR1, LAIR2, LAMA4, LAMP2, LAMP3, LAP3, LAT, LAT2, LAYN, LBP, LBR, LCN2, LDLR, LEFTY2, LEPR, LGALS1, LGALS3, LGALS4, LGALS8, LGALS9, LGMN, LHB, LHPP, LIF, LIFR, LILRA2, LILRA5, LILRB1, LILRB2, LILRB4, LPCAT2, LPL, LPO, LRIG1, LRP1, LRP11, LRPAP1, LRRC25, LRRN1, LSM1, LSP1, LTA, LTBP2, LTBP3, LTBR, LTO1, LXN, LY6D, LY75, LY9, LY96, LYAR, LYN, LYPD1, LYPD3, LYPD8, MAD1L1, MAEA, MANF, MANSC1, MAP2K6, MAP3K5, MAP4K5, MAPK9, MAPT, MARCO, MASP1, MATN2, MATN3, MAVS, MAX, MB, MCAM, MCFD2, MDGA1, MDK, MED18, MEGF10, MEGF9, MEP1B, MEPE, MERTK, MESD, MET, METAP1, METAP1D, METAP2, MFAP3, MFAP5, MFGE8, MGLL, MGMT, MIA, MILR1, MITD1, MLN, MME, MMP1, MMP10, MMP12, MMP13, MMP3, MMP7, MMP8, MMP9, MNDA, MOG, MPHOSPH8, MPI, MPIG6B, MPO, MRPL46, MSLN, MSMB, MSR1, MSRA, MSTN, MTPN, MUC13, MUC16, MVK, MYO9B, MYOC, MZB1, MZT1, NAAA, NADK, NAMPT, NBL1, NBN, NCAM1, NCAM2, NCAN, NCK2, NCLN, NCR1, NCS1, NDRG1, NDUFS6, NECTIN2, NECTIN4, NEFL, NELL1, NELL2, NFASC, NFATC1, NFATC3, NFKBIE, NGF, NID1, NID2, NINJ1, NME3, NMNAT1, NOMO1, NOS1, NOS3, NOTCH1, NOTCH3, NPDC1, NPM1, NPPB, NPPC, NPTN, NPTX1, NPTXR, NPY, NRCAM, NRP1, NRP2, NRTN, NSFL1C, NT5C3A, NT5E, NTF3, NTF4, NTRK2, NTRK3, NUB1, NUCB2, NUDC, NUDT2, NUDT5, NXPH1, OBP2B, ODAM, OGFR, OGN, OLR1, OMD, OMG, OPTC, OSCAR, OSM, OSMR, OXT, P4HB, PADI2, PADI4, PAG1, PAK4, PAM, PAMR1, PAPPA, PARP1, PBLD, PCDH1, PCDH17, PCOLCE, PCSK9, PDCD1, PDCD1LG2, PDCD5, PDCD6, PDGFA, PDGFB, PDGFC, PDGFRA, PDGFRB, PDLIM7, PDP1, PEAR1, PEBP1, PECAM1, PFDN2, PFKFB2, PGF, PGLYRP1, PHOSPHO1, PI3, PIGR, PIK3AP1, PIK3IP1, PILRA, PILRB, PLA2G10, PLA2G15, PLA2G1B, PLA2G2A, PLA2G4A, PLA2G7, PLAT, PLAU, PLAUR, PLIN1, PLIN3, PLTP, PLXDC1, PLXNA4, PLXNB2, PLXNB3, PMVK, PNPT1, PODXL, PODXL2, POLR2F, PON2, PON3, PPCDC, PPIB, PPM1A, PPME1, PPP1R12A, PPP1R2, PPP1R9B, PPP3R1, PPY, PQBP1, PRCP, PRDX1, PRDX3, PRDX5, PRDX6, PREB, PRELP, PRKAB1, PRKAR1A, PRKCQ, PRKRA, PRL, PROC, PROK1, PRSS2, PRSS27, PRSS8, PRTFDC1, PRTG, PRTN3, PSG1, PSIP1, PSMA1, PSME1, PSME2, PSMG3, PSPN, PSRC1, PTEN, PTGDS, PTH1R, PTK7, PTN, PTPN1, PTPN6, PTPRF, PTPRM, PTPRN2, PTPRS, PTS, PTX3, PVALB, PVR, PXN, QDPR, QPCT, RAB37, RAB6A, RABEPK, RABGAP1L, RAD23B, RARRES1, RARRES2, RASA1, RASSF2, RBKS, RBP2, RBP5, RCOR1, REG1A, REG1B, REG3A, REG4, RELT, REN, RET, RETN, RGMA, RGMB, RGS8, RHOC, RIGI, RNASE3, RNASET2, RNF41, ROBO1, ROBO2, ROR1, RP2, RRM2, RRM2B, RSPO1, RSPO3, RTBDN, RTN4R, RUVBL1, RWDD1, S100A11, S100A12, S100A16, S100A4, S100P, SAMD9L, SCAMP3, SCARA5, SCARB1, SCARB2, SCARF1, SCARF2, SCG2, SCG3, SCGB1A1, SCGB3A2, SCGN, SCLY, SCP2, SCRN1, SDC1, SDC4, SELE, SELP, SELPLG, SEMA3F, SEMA4C, SEMA4D, SEMA7A, SEPTIN9, SERPINA11, SERPINA9, SERPINB1, SERPINB5, SERPINB6, SERPINB8, SERPINB9, SERPINE1, SESTD1, SETMAR, SEZ6L, SEZ6L2, SF3B4, SFRP1, SFTPA1, SFTPA2, SFTPD, SH2B3, SH2D1A, SHMT1, SIAE, SIGLEC1, SIGLEC10, SIGLEC15, SIGLEC6, SIGLEC7, SIGLEC9, SIRPB1, SIRT2, SIRT5, SIT1, SKAP1, SKAP2, SLAMF1, SLAMF6, SLAMF7, SLAMF8, SLC16A1, SLC27A4, SLC39A14, SLC39A5, SLIT2, SLITRK2, SLITRK6, SMAD1, SMAD5, SMOC1, SMOC2, SMPD1, SMPDL3A, SNAP23, SNAP29, SNCG, SNX9, SOD1, SOD2, SORCS2, SORD, SORT1, SOST, SPARC, SPARCL1, SPINK1, SPINK4, SPINK5, SPINK6, SPINT1, SPINT2, SPOCK1, SPON1, SPON2, SPP1, SPRY2, SRC, SRP14, SRPK2, SSB, SSC5D, ST3GAL1, ST6GAL1, STAMBP, STAT5B, STC1, STC2, STIP1, STK11, STK24, STK4, STX16, STX4, STX6, STX8, STXBP3, SUGT1, SULT1A1, SUMF2, SUSD1, SUSD2, TACC3, TACSTD2, TAFA5, TANK, TARBP2, TBC1D17, TBC1D23, TBC1D5, TBCB, TBCC, TBL1X, TCL1A, TCL1B, TCN2, TDRKH, TEK, TFF1, TFF2, TFF3, TFPI, TFPI2, TFRC, TGFA, TGFB1, TGFBI, TGFBR2, TGFBR3, TGM2, THBD, THBS2, THBS4, THOP1, THPO, THY1, TIA1, TIE1, TIGAR, TIMD4, TIMP1, TIMP3, TIMP4, TINAGL1, TJAP1, TLR3, TMPRSS15, TMPRSS5, TMSB10, TNC, TNF, TNFAIP8, TNFRSF10A, TNFRSF10B, TNFRSF10C, TNFRSF11A, TNFRSF11B, TNFRSF12A, TNFRSF13B, TNFRSF13C, TNFRSF14, TNFRSF19, TNFRSF1A, TNFRSF1B, TNFRSF21, TNFRSF4, TNFRSF6B, TNFRSF8, TNFRSF9, TNFSF10, TNFSF11, TNFSF12, TNFSF13, TNFSF13B, TNFSF14, TNNI3, TNR, TNXB, TP53, TP53INP1, TPMT, TPP1, TPPP3, TPSAB1, TPT1, TRAF2, TREM2, TREML2, TRIAP1, TRIM21, TRIM5, TSLP, TSPAN1, TST, TXLNA, TXNDC15, TXNDC5, TXNRD1, TYMP, TYRO3, ULBP2, UMOD, USO1, USP8, UXS1, VAMP5, VASH1, VASN, VAT1, VCAM1, VCAN, VEGFA, VEGFC, VEGFD, VIM, VMO1, VNN2, VPS37A, VPS53, VSIG4, VSIR, VSTM1, VSTM2L, VTA1, VTCN1, VWA1, VWC2, VWF, WAS, WASF1, WASF3, WFDC12, WFDC2, WFIKKN1, WFIKKN2, WIF1, WNT9A, WWP2, XCL1, XG, XPNPEP2, XRCC4, YES1, YTHDF3, ZBTB16, ZBTB17
